Source: Rummagene, which extracts columns of genes from supplementary tables. Genes are given as human symbols even where the study used another organism, and not in the table's order.

Genes (12): APP, BCL2, ESR1, MT-CO2, MT-CO3, MT-CYB, MT-ND2, MT-ND3, MT-ND4, MT-ND4L, MT-ND5, MT-ND6
Column: supp_gr.234021.117_Supplemental_Table_S8.xlsx-Table_S8-Unnamed_1
Caption: Supplemental Material

Paper: PMC6771398
